Paper: PMC10622745
Source: Rummagene, which extracts columns of genes from supplementary tables. Genes are given as human symbols even where the study used another organism, and not in the table's order.

Column: Table_1.docx-0-gene
Caption: and proliferative phenotype (Ki-67 Li: 50%–60%) ( Figure 1B ). A 1,021-gene panel ( **Supplementary Table 1**)  Click here for additional data file
Genes (99): ABCA13, ACTB, AFF3, ARID4B, ATM, AXL, BCL2A1, BCOR, BRCA1, BTK, CACNA1E, CBLB, CCT3, CDA, CDK13, CHD4, CIITA, COL2A1, CRNKL1, CTLA4, CYLD, DCC, DIS3L2, DPYD, EGFR, ELF3, EPHA2, EPOR, ERCC5, EWSR1, FAM135B, FANCL, FCGR1A, FGF12, FLG, FOXA2, G3BP2, GEN1, GNA13, GRM3, H2AC6, H3C3, HDAC1, HLA-C, HOXB13, HSPH1, IGF2, IL7R, IRF2, JAK3, KDM6A, KRTAP5-5, LRP1B, MAD1L1, MAPK1, MED12, MMP11, MRTFA, MSH6, MYC, NAV3, NF2, NOTCH2, NRP2, NSD2, NUP93, OR6F1, PALB2, PC, PDGFRB, PIK3CA, PPP2R2A, PRKDC, PTEN, PTPRT, RAD51C, RBL1, RHEB, ROBO2, RPTOR, SBDS, SEMA6A, SGK1, SLC34A2, SMARCD1, SOX2, SRC, STK11, TAF1L, TCF7L2, TFDP1, TMEM127, TP53BP1, TRRAP, TXNIP, USH2A, WWP2, ZFP36L1, ZNF804B

Column: Table_1.docx-0-gene_1
Caption: and proliferative phenotype (Ki-67 Li: 50%–60%) ( Figure 1B ). A 1,021-gene panel ( **Supplementary Table 1**)  Click here for additional data file
Genes (97): ABCB1, ACTG1, AHNAK, ARID5B, ATP1A1, B2M, BCL2L1, BCORL1, BRCA2, BUB1, CADM2, CBR1, CCT5, CDC73, CDKN1A, CHD6, CILK1, CLDN18, COL5A1, CRTC1, CTNNA1, CYP1A1, DDR1, DLC1, DRGX, EGR3, ELMO1, EPHA3, EPPK1, ERG, EXT1, FANCM, FCGR2A, FGF14, FLI1, FOXL2, GAB1, GFRAL, GNAQ, GSK3B, H2AC11, H3C4, HDAC2, HLF, HOXC13, IGF2R, IL10, IRF4, JUN, KDR, L3MBTL1, LRP2, MAF, MAPK3, MEF2B, MKNK1, MN1, MSN, MYCL, NBN, NFATC4, NOTCH3, NRXN1, NSD3, NUP98, OR11G2, PCDH18, PDILT, PIK3CB, PPP6C, PRKN, PRRX1, PTGS1, PTPRU, RAD51D, RBM10, RHOA, ROBO3, RREB1, SCUBE2, SERPINA7, SH2B3, SLCO1B3, SMARCE1, SOX9, SRD5A2, SUCLG1, TAF15, TCF12, TFE3, TMEM132D, TP63, TSC1, TYMS, USP6, XPC, ZFP36L2

Column: Table_1.docx-0-gene_2
Caption: and proliferative phenotype (Ki-67 Li: 50%–60%) ( Figure 1B ). A 1,021-gene panel ( **Supplementary Table 1**)  Click here for additional data file
Genes (98): ABCC1, ABRAXAS1, ACTG2, AKAP9, ARNT, ATP2B3, BACH1, BCL2L2, BCR, BRD2, C1QA, CALR, CBR3, CD5L, CDH1, CDKN1B, CHD8, CLP1, COL5A2, CSF1, CTNNA2, CYP1B1, DDR2, DMD, DTX1, EIF1AX, EME2, EPHA4, EPS15, ERRFI1, EXT2, FAP, FCGR2B, FGF19, FLNC, FOXO1, GAB2, GID4, GNAS, GSTM5, H2AC16, H3C7, HDAC4, HMCN1, HOXD11, ID3, IGLL5, IL21R, IRF6, KALRN, KEAP1, LAMA2, LRP4, MAGI2, MAX, MEF2C, MLH1, MNDA, MSR1, MYCN, NCAM2, NFE2L2, NOTCH4, NSD1, NUP210, P2RY8, PARP1, PCK1, PDK1, PIK3CD, PRDM1, PRSS1, PTGS2, QKI, RAD52, RECQL, RHOH, ROCK1, RSPO2, SDC4, SERPINB3, SH3PXD2A, SLIT1, SMC1B, SOX10, SRGAP3, SUFU, TAL1, TCL1A, TGFBR1, TMPRSS2, TP73, TSC2, TYR, USP8, WIPF1, XPO1, ZFPM2

Column: Table_1.docx-0-gene_3
Caption: and proliferative phenotype (Ki-67 Li: 50%–60%) ( Figure 1B ). A 1,021-gene panel ( **Supplementary Table 1**)  Click here for additional data file
Genes (98): ABCC2, ACVR1B, AKT1, ASCL4, ATP12A, BAP1, BCL2L11, BIRC3, BRD3, C1S, CAMTA1, CD22, CDH11, CDKN2A, CHD9, CNOT3, COL26A1, COL5A3, CSF1R, CTNNB1, CYP2A13, DDX3X, DNAH6, DUSP22, EIF2AK3, EPHA5, ERBB2, ESR1, EZH2, FANCA, FAS, FCGR3A, FGF23, FLT1, FOXP1, GABRA6, GIGYF1, GNG2, GSTP1, H2AC17, H3C8, HDAC9, HNF1A, HOXD13, IDH1, IKBKE, IMPG1, IRS1, KAT6A, KEL, LATS1, LRP5, LRTM3, MAML2, MC1R, MEN1, MLH3, MNX1, MST1R, MYD88, NCOA3, NFE2L3, NPM1, NT5C2, OBSCN, P4HB, PARP2, PCSK6, PER1, PIK3CG, PRDM16, PRX, PTPN2, RAB35, RAD54B, RECQL4, RHOT1, ROS1, RSPO3, SDHA, SERPINB4, SI, SLIT2, SMO, SOX17, SRSF2, SULT1A1, TBL1XR1, TEC, TGFBR2, TNFAIP3, TPM3, TSHR, TYRO3, VEGFA, WNK1, XRCC1, ZIC3

Column: Table_1.docx-0-gene_4
Caption: and proliferative phenotype (Ki-67 Li: 50%–60%) ( Figure 1B ). A 1,021-gene panel ( **Supplementary Table 1**)  Click here for additional data file
Genes (97): ABCC11, ACVR2A, AGO3, AKT2, ASH1L, ATR, BARD1, BCL3, BLM, BRD4, C3orf70, CARD11, CCNA1, CD33, CDH18, CDKN2B, CHEK1, CNOT4, COPS2, CSF3R, CTNND1, CYP2C8, DDX5, DNAJB1, DYSF, EML4, EPHA6, ERBB3, ESR2, EZR, FANCC, FASLG, FCRL4, FGFR1, FLT3, FOXQ1, GALNT12, GKN2, GPC3, GUSB, H3C10, HECW1, HNF1B, HRAS, IDH2, IKZF1, ING1, IRS2, KAT6B, KIF5B, KMT2A, LATS2, LRP6, MAML3, MCC, MERTK, MPL, MTAP, MYH9, NCOA4, NFKBIA, NQO1, NTHL1, OMD, PABPC1, PARP3, PCSK7, PGR, PIK3R1, PREX2, PSG2, PTPN11, RAC1, RAD54L, REL, RICTOR, RPA1, RUNX1, SDHAF2, SETBP1, SIN3A, SLX4, SNCAIP, SPEN, SRSF7, SVEP1, TBX3, TEK, THBS2, TNFRSF14, TPR, TSHZ2, U2AF1, VEZF1, WNT5A, XRCC2, ZMAT3

Column: Table_1.docx-0-gene_5
Caption: and proliferative phenotype (Ki-67 Li: 50%–60%) ( Figure 1B ). A 1,021-gene panel ( **Supplementary Table 1**)  Click here for additional data file
Genes (97): ABCG2, ACVRL1, ADGRA2, AKT3, ASMTL, ATRX, BAZ2B, BCL6, BMPR1A, BRIP1, CASP1, CCNB3, CD70, CDH23, CDKN2C, CHEK2, CNTN1, CPS1, CSMD1, CUL3, CYP2D6, DEK, DNM2, E2F3, EIF3A, EP300, EPHA7, ERBB4, ETS1, F8, FANCD2, FAT1, FGF3, FGFR2, FLT4, FRMPD4, GATA1, GLB1L3, H2BC5, H3-3A, H3C11, HEY1, HNRNPDL, HSD3B1, IFITM3, IKZF2, INHBA, ITGB3, KCNJ5, KIT, LCP1, LRRC7, LSMEM1, MAP2K1, MCL1, MET, MRE11, MTHFR, MYH11, NCOR1, NKX2-1, NR1I2, NTM, OPCML, PABPC3, PASK, PDCD1, PHF6, PIK3R2, PRF1, PSIP1, PTPRB, RAC2, RAF1, RELA, RINT1, RPGR, RUNX1T1, SDHB, SETD2, SLC1A2, SMAD2, SNTG1, SPINK1, STAG1, SYK, TBX15, TENM3, TIPARP, TNFSF11, TRAF2, TSHZ3, UBE2D2, VHL, WRN, XRCC3, ZNF217

Column: Table_1.docx-0-gene_6
Caption: and proliferative phenotype (Ki-67 Li: 50%–60%) ( Figure 1B ). A 1,021-gene panel ( **Supplementary Table 1**)  Click here for additional data file
Genes (97): ABL1, ADAM29, ALB, ASPM, AURKA, BBC3, BCL9, BMPR2, BRINP3, BRSK1, C8orf34, CASP8, CCND1, CD74, CDK4, CEBPA, CHFR, CNTN5, CREBBP, CSMD3, CUL4A, CYP3A4, DHX9, DNMT3A, EBF1, EIF4A2, EPAS1, EPHB1, ERCC1, ETV1, FANCE, FAT2, FGF4, FGFR3, FMN2, FUBP1, GATA2, GLI1, GPS2, H2BC11, H3-3B, H4C9, HGF, HOXA3, HSP90AA1, IFNG, IKZF3, INPP4A, ITK, KCNQ2, KLF4, KMT2C, LEF1, LRRK2, MAP2K2, MDC1, MGA, MS4A1, MTOR, MYH14, NCOR2, NKX3-1, NR2F2, NTRK1, OR2T4, PAG1, PAX3, PDCD1LG2, PIK3C2A, PIM1, PRKAA1, PSMB1, PTPRD, RAD21, RANBP2, RELN, RIT1, RPL22, RUNX2, SDHC, SETDB1, SLC16A1, SMAD3, SNX29, SPOP, STAG2, SYNCRIP, TBX22, TJP1, TNN, TRAF7, TTF1, UBR5, VIM, WSCD2, YAP1, ZNF521

Column: Table_1.docx-0-gene_7
Caption: and proliferative phenotype (Ki-67 Li: 50%–60%) ( Figure 1B ). A 1,021-gene panel ( **Supplementary Table 1**)  Click here for additional data file
Genes (96): ABL2, ADAMTS5, ALK, ASTN1, AURKB, BBS9, BCL10, BNC2, BRWD1, CASQ2, CCND2, CD79A, CDK6, CFTR, CHI3L1, CNTNAP1, CSNK1A1, CUX1, CYP17A1, DHX35, DNMT3B, ECT2L, EIF4G3, ELOC, EMSY, EPC1, EPHB2, ERCC2, ETV4, FANCF, FAT3, FGF6, FGFR4, FN1, FUS, GATA3, GLI2, GPX1, H1-2, H2BC12, H3-4, H3-5, HOXA9, HSP90AB1, IFNGR1, IL1RAPL1, INPP4B, ITSN1, KDM2B, KLHL6, LIFR, LTK, MAP2K4, MDM2, MIB1, MSH2, MTRR, MYO3A, NCSTN, NLRC3, NR4A2, NTRK2, OR4A15, PAK1, PAX5, PDE4DIP, PIK3C2B, PKD1L2, PRKAR1A, PSMB5, PTPRK, RAD50, RARA, RET, RNASEL, RPS6KB1, RXRA, SDHD, SF1, SLC22A2, SMAD4, SOCS1, SPRR3, STAT1, SYNE1, TENT5C, TERT, TLL2, TOP1, TRIM58, TUBA3C, UGT1A1, VTCN1, WT1, ZBTB16, ZNF638

Column: Table_1.docx-0-gene_8
Caption: and proliferative phenotype (Ki-67 Li: 50%–60%) ( Figure 1B ). A 1,021-gene panel ( **Supplementary Table 1**)  Click here for additional data file
Genes (98): ACACA, ADCY1, ADGRL2, ALOX12B, AMER1, ASXL1, AXIN1, BCAS1, BCL11A, BPTF, BTG1, CBFB, CCND3, CD79B, CDK8, CHD1, CHN1, CNTNAP5, CRKL, CSNK1G3, CXCR4, CYP19A1, DICER1, DOCK2, EED, ELAC2, EPCAM, EPHB4, ERCC3, ETV5, FANCG, FAT4, FGF7, FH, FNDC4, FXR1, GATA4, GLI3, GRB7, H1-3, H2BC17, HCLS1, HLA-A, HOXA11, HSPA8, IGF1, IL6, INPPL1, JAK1, KDM5A, KLK1, KNSTRN, LYN, MAP3K1, MDM4, MIOS, MLLT3, MSH3, MUTYH, MYOD1, NDUFA13, NOS3, NRAS, NTRK3, OR4C6, PAK3, PAX7, PDGFB, PIK3C2G, PKHD1, PRKCB, PTCH1, PTPRO, RAD51, RASGRP1, RFC1, RNF43, RPS6KB2, RYR1, SEMA3A, SF3B1, SLC22A3, SMARCA4, SOD2, SPSB4, STAT3, TACSTD2, TCF3, TET1, TLR4, TOP2A, TRIO, TUBB3, UMPS, WASF3, WWOX, ZC3H11A, ZNF703

Column: Table_1.docx-0-gene_9
Caption: and proliferative phenotype (Ki-67 Li: 50%–60%) ( Figure 1B ). A 1,021-gene panel ( **Supplementary Table 1**)  Click here for additional data file
Genes (98): ACIN1, AFF2, AMOT, ASXL2, AXIN2, BCL11B, BCL2, BRAF, BTG2, CBL, CCNE1, CD274, CDK12, CHD2, CIC, COL1A1, CRLF2, CTCF, CYBA, DAXX, DIS3, DOT1L, EEF1A1, ELF1, EPHA1, EPHB6, ERCC4, ETV6, FAM131B, FANCI, FBXW7, FGF10, FLCN, FOXA1, FZD1, GATA6, GNA11, GRIN2A, H1-4, H3C2, HCN1, HLA-B, HOXA13, HSPD1, IGF1R, IL6ST, INSR, JAK2, KDM5C, KRAS, LPP, LZTS1, MAP3K13, MECOM, MITF, MMP2, MSH4, MYB, NAP1L1, NF1, NOTCH1, NRG1, NUMA1, NUTM1, OR5L2, PAK5, PBRM1, PDGFRA, PIK3C3, PLAG1, PRKCI, PTCH2, PTPRS, RAD51B, RB1, RGS3, ROBO1, RPS20, RYR2, SEMA3E, SGCZ, SLC22A16, SMARCB1, SOS1, SPTA1, STAT4, TAF1, TCF4, TET2, TLX3, TP53, TRPC5, TUSC3, UPF3B, WDTC1, WWP1, ZFHX3, ZNF750

Column: Table_1.docx-1-Gene
Caption: and proliferative phenotype (Ki-67 Li: 50%–60%) ( Figure 1B ). A 1,021-gene panel ( **Supplementary Table 1**)  Click here for additional data file
Genes (17): ARID1A, BRD4, CTNNB1, DDR1, DLC1, EGFR, FANCC, JUN, KDR, MAGI2, MST1R, PIK3C3, SLX4, SOX17, STAT3, TRIO, XRCC2
